Paper: PMC12707966
Gene lists read by software from the paper's tables and supplementary files (Rummagene). Names were converted to human gene symbols, whatever the organism studied; row order is not kept.

Column: Supplementary_material-Suppl.1-s1.pdf-2-Unnamed_0; Supplementary_material-Suppl.1-s1.pdf-2-Unnamed_0
Genes (10): ARID1A, CTNNB1, KRAS, NFE2L2, NRAS, PIK3CA, PTEN, RB1, TERT, TP53
